Paper: PMC7924136
Gene lists read by software from the paper's tables and supplementary files (Rummagene). Names were converted to human gene symbols, whatever the organism studied; row order is not kept.

Column: v1.xml-Table_2-Gene
Genes (19): ANO2 ATOSA CCSER1 CD8B CHRDL2 CLNK CNTNAP2 EVPL FANCI HECW1 LSAMP PLCG2 POLG PTK7 RLBP1 ROBO2 SCIN TMEM132D TRDN

Column: v1.xml-Table_2-eQTLs
Genes (7): ARPP19 CCSER1 METTL5 POLG TEN1 XRRA1 ZNF518B
